Paper: PMC9062482 (part 4 of 5)
Source: Rummagene, which extracts columns of genes from supplementary tables. Genes are given as human symbols even where the study used another organism, and not in the table's order.

Column: mmc5.xlsx-KO2_RI-GeneID
Caption: Supplemental Table S5
Genes (2466): A1BG, AAAS, AACS, AAMP, AASS, ABCA2, ABCA7, ABCB6, ABCB8, ABCC10, ABCC5, ABCC8, ABCD4, ABCF3, ABCG1, ABCG4, ABHD1, ABHD11, ABHD14A-ACY1, ABHD16A, ABHD17A, ABL2, ABTB1, ACAA1, ACAD11, ACAD8, ACAD9, ACADVL, ACBD4, ACCS, ACD, ACHE, ACP2, ACP6, ACTB, ACTG1, ACTL6B, ACTR10, ACTR1B, ACTR3, ACVR2B, ACY1, ADA, ADA2, ADAM17, ADAMTS1, ADAMTS10, ADAMTS7, ADAR, ADARB1, ADCK5, ADCY3, ADCY6, ADD1, ADGRB2, ADGRE5, ADHFE1, ADM, AEBP1, AFTPH, AGER, AHCY, AKAP1, AKAP8L, AKNA, AKR1B1, AKR1C1, AKR1C2, AKT1, AKT2, ALAD, ALDH16A1, ALDH3A1, ALDH3A2, ALDH4A1, ALG10, ALG9, ALKBH2, ALKBH6, ALPK1, ALS2CL, AMBRA1, AMD1, AMDHD2, AMHR2, AMT, AMZ2, ANAPC4, ANAPC5, ANK3, ANKHD1-EIF4EBP3, ANKLE1, ANKMY1, ANKRD11, ANKRD13B, ANKRD13D, ANKRD28, ANKRD36B, ANKRD52, ANKRD54, ANKS3, ANKZF1, ANO7, ANO9, ANXA4, ANXA5, ANXA6, AP1G1, AP1G2, AP3B2, AP3D1, AP5Z1, APAF1, APBA3, APBB1, APBB3, APC2, APEH, APEX1, AQR, ARAP1, ARAP3, ARF1, ARF5, ARFGAP1, ARFRP1, ARGLU1, ARHGAP21, ARHGAP23, ARHGAP26, ARHGAP27, ARHGAP32, ARHGAP33, ARHGAP35, ARHGAP4, ARHGAP45, ARHGAP9, ARHGDIA, ARHGEF1, ARHGEF16, ARHGEF18, ARHGEF4, ARHGEF40, ARID1A, ARID5A, ARL16, ARL2, ARL6IP4, ARL8A, ARMC10, ARMH1, ARPC3, ARRDC1, ARSA, ARSJ, ASAH1, ASB13, ASCC2, ASGR1, ASIC3, ASPG, ASPSCR1, ASTE1, ASTN2, ASXL1, ATAD3B, ATAT1, ATF3, ATF4, ATG13, ATG16L1, ATG16L2, ATG4B, ATG4D, ATG9A, ATOSB, ATP13A1, ATP13A2, ATP1A3, ATP5F1D, ATP5MC1, ATP6AP2, ATP6V0B, ATP6V1B2, ATP7B, ATRIP, ATRX, ATXN2L, ATXN7L2, AUP1, AVIL, AXIN1, AZIN2, B2M, B3GALNT1, B4GALNT1, B4GALNT3, B4GALNT4, B4GALT3, B9D1, BAIAP2L2, BAIAP3, BAP1, BAX, BAZ2A, BBS1, BBS2, BCAM, BCKDHA, BCKDK, BCL2L11, BCL3, BCLAF1, BCO2, BCS1L, BDH2, BECN1, BHLHE40, BICD2, BICDL2, BID, BIRC2, BLTP2, BLVRB, BMAL1, BMI1, BOC, BOLA3, BRAF, BRAT1, BRD2, BRF1, BRMS1, BRPF1, BSDC1, BTBD19, BTBD3, BTF3, BTN3A1, BTN3A2, BTN3A3, BTNL9, BUD23, C14orf93, C19orf33, C1D, C1QTNF12, C1QTNF9B, C1R, C1orf159, C1orf174, C1orf35, C21orf58, C2CD2L, C6orf136, C8G, C8orf33, C8orf58, C9orf72, CACNA1A, CACNA2D2, CACNA2D3, CACNB3, CACNB4, CACTIN, CAD, CALB1, CALCOCO1, CALM3, CAMK1, CAMK2B, CAMKK1, CAMKV, CAPG, CAPN1, CAPN10, CAPN12, CAPN2, CAPRIN2, CARD19, CARD8, CARD9, CARM1, CARMIL2, CARMIL3, CARS1, CARS2, CASC3, CASKIN2, CASP2, CBARP, CBLB, CC2D1A, CC2D1B, CCAR2, CCDC125, CCDC136, CCDC14, CCDC150, CCDC157, CCDC159, CCDC17, CCDC180, CCDC183, CCDC24, CCDC28B, CCDC57, CCDC78, CCDC88A, CCDC88B, CCDC90B, CCDC9B, CCER2, CCHCR1, CCKBR, CCNB2, CCNDBP1, CCNK, CCNL2, CCS, CCT8, CD151, CD164, CD19, CD276, CD37, CD46, CD55, CD72, CD74, CD79A, CD82, CD9, CDC23, CDC37, CDC40, CDC42SE1, CDC45, CDCA2, CDCA3, CDCA5, CDCA7, CDIN1, CDIPT, CDK10, CDK11A, CDK16, CDK18, CDK2, CDK20, CDK4, CDK5RAP3, CELF2, CELF3, CELSR2, CELSR3, CENATAC, CENPT, CENPV, CENPX, CEP131, CEP170, CEP192, CEP350, CEP95, CERS2, CERS4, CERT1, CETN2, CFAP119, CFAP20, CFAP298, CFAP410, CFAP70, CFB, CHCHD5, CHCHD7, CHD2, CHD4, CHD6, CHD8, CHID1, CHKB, CHMP2A, CHRD, CHRNA7, CHRNB1, CHTF18, CHTOP, CIAO1, CIAO3, CIBAR1, CIMAP3, CIRBP, CKB, CLCN2, CLCN3, CLCN7, CLEC16A, CLK1, CLK2, CLK3, CLK4, CLMN, CLN3, CLPP, CLPTM1L, CLTCL1, CLU, CLUH, CMYA5, CNBP, CNKSR1, CNNM3, CNOT3, CNPPD1, CNPY1, CNST, CNTN2, CNTROB, COASY, COCH, COG2, COG4, COL1A1, COL25A1, COL4A1, COL7A1, COL9A2, COL9A3, COLEC12, COMMD3, COMMD4, COMMD7, COMTD1, COP1, COPA, COPG1, COPS3, COPS5, COPS6, COQ10A, COQ6, COQ8A, COQ8B, CORO1A, CORO6, COX4I1, CPLANE1, CPNE1, CPNE2, CPNE3, CPSF1, CPSF7, CPT1B, CRACR2B, CRB3, CREB3, CREB3L4, CREBRF, CREBZF, CRELD1, CRIP2, CRKL, CROCC, CRTC2, CSAG1, CSF1, CSF3R, CSK, CSNK1D, CSNK1G2, CSNK2A1, CSRP1, CSTPP1, CTC1, CTCF, CTCFL, CTDNEP1, CTNNB1, CTPS1, CTSA, CTSF, CTSW, CTU2, CUEDC1, CUL3, CUL9, CUTA, CWC15, CXCL2, CXCL3, CXorf38, CYB5A, CYB5D1, CYB5R1, CYBA, CYP1A1, CYP27B1, CYP3A5, CYP4V2, CYTH2, DACH2, DALRD3, DAP3, DAPK1, DARS2, DAXX, DBF4B, DBN1, DBNL, DCAF11, DCAF13, DCAF15, DCTN1, DCTN2, DCXR, DDAH2, DDB2, DDIT3, DDR1, DDX11, DDX18, DDX19A, DDX23, DDX24, DDX27, DDX39A, DDX39B, DDX3X, DDX3Y, DDX41, DDX46, DDX47, DDX5, DDX51, DDX52, DDX55, DDX56, DECR2, DEDD, DEF8, DENND1C, DENND2B, DENND4B, DENND4C, DENND5A, DENND6B, DEPDC1, DERL2, DERL3, DET1, DFFB, DGAT1, DGCR2, DGCR8, DGKA, DGKZ, DHPS, DHRS1, DHRS12, DHRS2, DHRS4L2, DHX37, DHX38, DHX57, DHX8, DHX9, DIABLO, DKC1, DLG1, DLG3, DLG4, DMAC2, DMAP1, DMKN, DMPK, DMTN, DNAH1, DNAH10, DNAH11, DNAJA3, DNAJB12, DNAJB2, DNAJC11, DNAJC2, DNAJC4, DNASE1, DNHD1, DNM1, DNMT1, DOC2A, DOCK6, DOCK8, DOCK9, DPAGT1, DPEP1, DPF1, DPH1, DPH7, DPM2, DPP3, DPP7, DPP9, DPY19L3, DRAP1, DRC12, DRC3, DRC4, DRG2, DSN1, DTX3, DUS1L, DUS3L, DUSP28, DUT, DVL1, DVL2, DVL3, DXO, DYNC1H1, DYNC1I2, DYNC1LI1, DYNC2H1, DYNLL1, DYRK1B, DZIP3, E2F4, E2F5, E4F1, EBF4, ECEL1, ECH1, ECHDC2, ECI2, ECM1, ECSIT, EDC4, EED, EEF1A1, EEF1D, EEF2KMT, EEIG1, EFCAB12, EFCAB7, EFEMP2, EFHC1, EFNA1, EFTUD2, EGFL8, EGLN2, EHMT1, EHMT2, EIF1, EIF2A, EIF2B4, EIF2B5, EIF3B, EIF3D, EIF3M, EIF4A1, EIF4A2, EIF4G1, EIF4G2, EIF5, EIF5A, EIF6, ELAC2, ELF3, ELMO2, ELMOD3, ELOB, ELOVL1, ELP5, EMD, EME1, EME2, EMG1, EML2, EML3, EML6, ENDOV, ENO2, ENOSF1, ENPP2, ENTPD8, ENTREP1, EOGT, EPB41L2, EPB41L3, EPC1, EPCAM, EPHB6, EPN2, EPS8, EPS8L1, EPS8L2, EPSTI1, ERBB2, ERBB3, ERCC2, ERCC3, ERLIN1, ESPL1, ESPN, ESYT1, ETHE1, ETV4, EWSR1, EXOC3, EXOC7, EXOSC10, EXOSC2, EXOSC8, EXOSC9, EYA1, EZH2, F11R, F12, FAAH, FADS3, FAF2, FAHD2A, FAHD2B, FAM131B, FAM133B, FAM135A, FAM219B, FAM234B, FAM241B, FAM3A, FAM50A, FAM76B, FANCA, FANCI, FARSA, FASTK, FASTKD3, FASTKD4, FBF1, FBL, FBRSL1, FBXL15, FBXL6, FBXL8, FBXO27, FBXO7, FBXO8, FBXO9, FBXW5, FCGRT, FCHSD1, FCSK, FDX2, FDXR, FGD3, FGFR1, FGG, FHIP2B, FIBP, FKBP1A, FKBP2, FKTN, FLAD1, FLII, FLNA, FLNB, FLOT1, FLT4, FMNL1, FMO5, FN1, FNBP1L, FNDC4, FOXP1, FOXP3, FRMD5, FSAF1, FSTL3, FTH1, FTSJ1, FTSJ3, FUS, FXR1, FXYD1, FXYD3, FXYD5, FZD6, FZR1, G6PC3, GABARAPL1, GABRD, GADD45B, GAK, GALE, GALK1, GALT, GAPDH, GAS2L1, GATD3, GBA1, GBA2, GBGT1, GCA, GCDH, GCH1, GDI2, GDPD2, GDPD3, GET1, GET4, GFAP, GFUS, GGA2, GGA3, GGH, GGNBP2, GGT1, GIGYF1, GINS4, GIT1, GLB1L3, GLG1, GLS2, GLT8D1, GLYCTK, GLYR1, GMFG, GMIP, GMPPA, GMPPB, GMPR2, GNAS, GNB2, GNB3, GNL3, GNPTG, GOLGA2, GON4L, GORASP1, GOSR2, GPAA1, GPAT3, GPAT4, GPATCH2L, GPATCH4, GPC1, GPD2, GPS1, GPS2, GRHL1, GRIN2C, GRINA, GRIP2, GRK2, GRM4, GRN, GRSF1, GSAP, GSDMB, GSDMD, GSS, GSTK1, GSTP1, GSTZ1, GTF2F1, GTF2H2, GTF2H2C, GTF2H4, GTF3C1, GTF3C2, GTPBP2, GTPBP3, GTPBP4, GUCY1A1, GUK1, H2AZ1, H3-3B, HAAO, HACL2, HADH, HADHA, HAGHL, HARS1, HARS2, HAT1, HAUS3, HAUS5, HAUS7, HAX1, HCFC1R1, HCN3, HDAC1, HDAC10, HDAC3, HDAC6, HDAC7, HDAC8, HDGF, HDLBP, HECTD3, HELLS, HELT, HELZ2, HEMK1, HERC5, HERPUD2, HEXA, HEXD, HGS, HID1, HIP1R, HIRIP3, HK1, HLA-A, HLA-C, HLA-DMA, HLA-DOA, HLA-DOB, HLA-DQB1, HLA-F, HMBS, HMG20B, HMGA1, HMGN1, HMGN2, HMGXB3, HNRNPA1, HNRNPD, HNRNPH1, HNRNPH3, HNRNPL, HNRNPLL, HNRNPM, HNRNPU, HOOK2, HPD, HPS4, HRAS, HSD11B1L, HSD17B4, HSDL1, HSF1, HSF4, HSP90B1, HSPA4, HSPA8, HSPA9, HSPBP1, HSPE1, HSPG2, HSPH1, HTR3A, HTRA2, HTT, HYOU1, IBTK, ICAM3, IDH3A, IDH3B, IDI1, IFFO1, IFI30, IFRD2, IFT122, IFT140, IFT172, IFT22, IFT27, IFT43, IFT88, IGF2R, IGSF9, IKBKB, IL11RA, IL12A, IL17RB, IL17RC, IL1B, IL32, ILF2, ILF3, ILK, ILKAP, IMP4, IMPACT, IMPDH2, ING4, INO80E, INPP5J, INPPL1, INTS11, INTS3, INTS6, INTS6L, INTS8, INVS, IPO4, IQCC, IQCK, IQGAP3, IRAG2, IRAK1, IRF3, IRF5, IRF7, IRF9, ISCU, ISYNA1, ITFG2, ITGA10, ITGA2B, ITGA3, ITGA5, ITGA7, ITGB1BP1, ITGB4, ITIH4, ITPRID2, ITSN1, ITSN2, IZUMO4, JAG1, JAML, JMJD7-PLA2G4B, JMJD8, JTB, KANK1, KANSL2, KAT6B, KAT8, KATNB1, KAZN, KCNAB3, KCNH2, KCNK4, KCNK7, KCNN4, KCP, KCTD19, KDM2B, KDM3A, KDM3B, KDM5B, KDM5C, KHDC4, KIAA1217, KIAA1671, KIF12, KIF1A, KIF22, KIFC2, KIZ, KLC2, KLF4, KLF6, KLF8, KLHDC2, KLHDC4, KLHDC9, KLHL21, KLHL35, KLK1, KLK11, KLK4, KMT2D, KMT5C, KPNA5, KRI1, KRIT1, KRT18, KRT8, KRTCAP2, KTN1, L3MBTL1, L3MBTL2, LAG3, LAMA4, LAMB2, LAMP1, LARGE2, LARP1B, LARP4B, LAT, LDHD, LDLRAP1, LEMD2, LEMD3, LFNG, LGALS9, LIAS, LIG3, LILRB2, LILRB3, LIMD2, LIME1, LIMS2, LIN37, LLGL1, LLGL2, LMBR1L, LMF2, LMLN, LMNA, LMNTD2, LOC102724159, LOC102724594, LONP1, LPCAT3, LPCAT4, LRCH4, LRP1, LRRC41, LRRC46, LRRC51, LRRC57, LSM7, LSR, LSS, LTA4H, LTBR, LTC4S, LTK, LUC7L, LY6G6D, LYPD3, LYPLA2, LZTFL1, LZTR1, LZTS3, MACF1, MAD2L2, MAEA, MAF1, MAGEA10, MAGEA11, MAGED1, MAGED2, MAGED4B, MAGIX, MAGOHB, MAMDC4, MAN2A2, MAN2B1, MAN2C1, MANBA, MANSC1, MAP2K2, MAP2K7, MAP3K1, MAP3K11, MAP3K12, MAP3K14, MAP3K6, MAP3K7, MAP4K1, MAP4K2, MAP7D1, MAPK10, MAPK12, MAPK15, MAPK7, MAPK8IP3, MAPKBP1, MARCHF6, MARF1, MARS1, MAST2, MAT2A, MAT2B, MATR3, MAU2, MBD1, MBD6, MCAM, MCM10, MCM3AP, MCM7, MCM9, MCOLN1, MCRIP2, MCRS1, MDGA1, MDK, MECR, MED1, MED12, MED13L, MED15, MED16, MED17, MED22, MED23, MED25, MED8, MEGF6, MEN1, MEOX1, METTL17, METTL22, METTL23, METTL25B, METTL2B, METTL3, METTL4, METTL5, MFAP2, MFAP4, MFF, MFN1, MFSD2A, MFSD8, MGAT4B, MIB2, MICAL1, MICALL2, MICU2, MIF4GD, MIIP, MINK1, MITD1, MKNK2, MKRN1, MLF2, MLST8, MLX, MLXIP, MLXIPL, MMAB, MMP11, MMP23B, MMS19, MMS22L, MNMIP1, MOB2, MOCS2, MOGS, MOK, MORF4L1, MOSPD3, MOV10, MPDU1, MPDZ, MPP2, MPPE1, MPV17, MRNIP, MROH1, MROH6, MRPL2, MRPL20, MRPL28, MRPL4, MRPL52, MRPS18A, MRPS22, MRPS24, MS4A6A, MSH5, MSL1, MSL3, MSRB1, MST1, MSTO1, MT1E, MT1X, MT2A, MTA1, MTA2, MTCH1, MTF2, MTG1, MTHFD1, MTHFR, MTMR11, MTO1, MTUS1, MTX1, MUS81, MUTYH, MVD, MXD3, MXRA8, MYBBP1A, MYD88, MYEOV, MYH7B, MYL6, MYL6B, MYO15A, MYO18A, MYO1F, MYO1G, MYO7A, MYO9B, MYRF, MYT1L, MZF1, NAA10, NAA25, NAA40, NAALAD2, NABP2, NACA, NADSYN1, NAGA, NAGK, NAGPA, NAGS, NAPA, NAPEPLD, NAPRT, NAPSA, NARF, NARS1, NAT9, NBEAL2, NBPF12, NBPF14, NBPF26, NBPF9, NCAPD2, NCAPG2, NCAPH2, NCF1, NCF4, NCK1, NCKIPSD, NCLN, NCOR2, NDEL1, NDRG2, NDRG4, NDUFA10, NDUFAF7, NDUFB10, NDUFS2, NDUFS3, NDUFS7, NDUFV1, NECAB3, NECAP1, NECAP2, NEDD1, NEIL1, NEIL2, NEK5, NEK8, NEK9, NELFCD, NELFE, NELL2, NEMF, NEU1, NEURL4, NF1, NF2, NFATC4, NFE2L1, NFKB2, NFKBIA, NFKBID, NFKBIZ, NGDN, NICN1, NID2, NIP7, NISCH, NIT1, NIT2, NKG7, NKIRAS2, NKTR, NLK, NLRC5, NME3, NME4, NMRAL1, NMRK1, NOC3L, NOL11, NOL3, NOL6, NOL8, NOMO1, NONO, NOP16, NOP2, NOP53, NOP56, NOSIP, NOTCH4, NOTUM, NPAS2, NPC1, NPEPPS, NPHP1, NPHP3, NPHP4, NPIPA1, NPIPB4, NPRL2, NR1H2, NR1H3, NR2C1, NR2C2, NR2C2AP, NR3C1, NR4A2, NRBP2, NSD1, NSG1, NSMAF, NSMCE1, NSMF, NSUN5, NT5C, NT5C3B, NT5DC2, NTRK1, NUBP2, NUCB1, NUCLEOLIN, NUDT17, NUDT22, NUDT5, NUDT8, NUMA1, NUP160, NUP35, NUP54, NUP62, NUP85, NUP88, NXF1, OAZ1, OBSL1, OCEL1, OCIAD2, OGFOD2, OGG1, OGT, OLFML3, OPLAH, ORC2, ORMDL1, OS9, OSBPL2, OSBPL7, OSGEP, OSGEPL1, OST4, OTUB1, OTUD5, OVGP1, OXA1L, OXSM, P2RX2, P2RX4, P3H1, P3H3, P4HA2, P4HTM, PA2G4, PABIR3, PABPC1, PABPC4, PACS2, PADI2, PAF1, PAN2, PAQR6, PARN, PARP1, PARP9, PAX6, PAXX, PBXIP1, PCBP2, PCBP4, PCCB, PCK2, PCNX2, PCSK4, PCSK7, PCYT1A, PCYT1B, PCYT2, PDCD2L, PDCD6, PDE1B, PDE4A, PDE4DIP, PDGFC, PDHB, PDIA2, PDLIM4, PDPR, PDXDC1, PDZD11, PDZD7, PELP1, PER1, PEX1, PFAS, PFDN5, PFKL, PFKM, PGAP1, PGAP2, PGAP3, PGGHG, PHAF1, PHB2, PHF1, PHF12, PHF19, PHF7, PHGDH, PHIP, PHKG2, PHLDB1, PHPT1, PHYHD1, PI4KA, PIANP, PIAS3, PICK1, PIDD1, PIEZO1, PIGA, PIGH, PIGO, PIGQ, PIGS, PIGT, PIH1D1, PIK3C2B, PILRB, PIN1, PINK1, PIP4K2C, PIP4P1, PIP5KL1, PISD, PITPNM1, PITRM1, PKD1, PKD2, PKN1, PLA2G4B, PLCB2, PLCD1, PLD2, PLD3, PLEKHA1, PLEKHA7, PLEKHG3, PLEKHG4, PLEKHG5, PLEKHH2, PLEKHJ1, PLEKHM2, PLEKHN1, PLK3, PLOD3, PLPBP, PLPP5, PLPPR3, PLSCR1, PLSCR3, PLXNB1, PLXNB2, PMFBP1, PML, PMM1, PMPCA, PNCK, PNISR, PNKP, PNP, PNPLA2, PNPLA6, PNPLA7, PNPO, PNPT1, PODXL, POFUT2, POGLUT2, POGZ, POLD1, POLE3, POLG, POLK, POLM, POLR1C, POLR2E, POLR2I, POLR3C, POLR3GL, POLRMT, POMGNT1, POMT1, POMT2, POP5, POR, PORCN, PPFIA4, PPIA, PPIE, PPIL2, PPM1M, PPME1, PPOX, PPP1CA, PPP1R12C, PPP1R16A, PPP1R35, PPP1R7, PPP1R8, PPP2CB, PPP2R1B, PPP2R2A, PPP2R2D, PPP2R3B, PPP4C, PPP5C, PPT1, PQBP1, PRAM1, PRAME, PRC1, PRDM5, PREB, PREX1, PRG2, PRICKLE3, PRICKLE4, PRIM1, PRKAG1, PRKAG2, PRKCSH, PRMT2, PRMT5, PROSER3, PRP4K, PRPF31, PRPF38B, PRPF39, PRPF40B, PRR11, PRR14, PRR29, PRR5, PRRC2A, PRRG2, PRX, PSD4, PSMA1, PSMA4, PSMB10, PSMB4, PSMC1, PSMC3IP, PSMC4, PSMC5, PSMD10, PSMD11, PSMD12, PSMD13, PSMD2, PSMD4, PSMD8, PSME1, PSME2, PSRC1, PTBP1, PTCD3, PTCH1, PTDSS2, PTGES2, PTGR2, PTGS2, PTK7, PTMA, PTPN18, PTPN21, PTPN6, PTPRF, PTPRM, PTPRO, PTPRS, PTTG1, PWP2, PWWP3A, PXDN, PYCR1, PYCR2, QARS1, QKI, QRICH1, QTRT1, R3HCC1, RAB11FIP1, RAB15, RAB24, RAB26, RAB34, RAB37, RAB3IP, RAB4B, RABGGTA, RABGGTB, RABL6, RACK1, RAD23A, RAD50, RAD51D, RAD52, RAD54L2, RAD9A, RAI2, RALGAPA1, RALGDS, RAN, RANBP1, RANBP3, RANGRF, RAP1GAP, RASAL1, RASGRP2, RASL10A, RASSF4, RASSF7, RAVER1, RBBP7, RBCK1, RBM25, RBM3, RBM33, RBM39, RBM41, RBM45, RBM5, RBM6, RBM8A, RBMX, RBP5, RC3H2, RCCD1, RCHY1, REC8, RELA, RELB, RELL2, RELT, RENBP, REPS1, RETREG2, REV1, REX1BD, RFNG, RGL2, RGP1, RGS12, RGS2, RGS4, RHBDF1, RHBDF2, RHBG, RHOC, RHOT2, RHPN1, RIN3, RIOK1, RIOK3, RIPOR1, RLIG1, RMC1, RMND5B, RMP64, RNASEH2A, RNASEH2B, RNASEH2C, RNASEK, RND1, RNF10, RNF103, RNF123, RNF126, RNF167, RNF181, RNF185, RNF207, RNF213, RNF214, RNF215, RNF220, RNF25, RNF40, RNF44, RNH1, RNPC3, RNPEPL1, ROBO3, ROMO1, RPAIN, RPAP1, RPGR, RPL10, RPL10A, RPL11, RPL13, RPL13A, RPL14, RPL17, RPL18, RPL18A, RPL19, RPL23, RPL27, RPL28, RPL3, RPL30, RPL31, RPL37A, RPL38, RPL4, RPL7A, RPL8, RPL9, RPLP0, RPLP1, RPP21, RPP30, RPRD1A, RPS10, RPS11, RPS13, RPS15, RPS15A, RPS16, RPS17, RPS18, RPS2, RPS20, RPS23, RPS24, RPS26, RPS27, RPS27A, RPS27L, RPS28, RPS3, RPS4X, RPS6KB1, RPS6KB2, RPS6KL1, RPS7, RPS9, RPSA, RRAS, RREB1, RRM2, RRP12, RRP8, RSKR, RSRC2, RSRP1, RTBDN, RTF2, RTTN, RUFY1, RUNDC3A, RUSC1, RUVBL2, RWDD2B, S100A13, SAFB, SALL3, SAMD4A, SAMD8, SAMHD1, SARM1, SART1, SASS6, SAT2, SBF1, SBNO2, SCAMP2, SCARB1, SCARB2, SCARF1, SCART1, SCHIP1, SCLY, SCN1B, SCNN1D, SCRIB, SCRN2, SCYL1, SDC3, SDK1, SEC13, SEC14L1, SEC14L2, SEC23A, SEC24C, SEC31B, SELENBP1, SELENOM, SELENOP, SELENOS, SEMA3B, SEMA4B, SEPTIN1, SEPTIN3, SEPTIN4, SEPTIN5, SEPTIN7, SERAC1, SERHL2, SETD4, SETD5, SETD6, SETDB1, SETMAR, SF1, SF3A2, SF3B1, SFI1, SFT2D1, SGCE, SGK1, SGSM2, SGSM3, SH2D3A, SH3BP2, SH3TC1, SHBG, SHFL, SHISA5, SHKBP1, SHMT2, SHPRH, SIDT2, SIGMAR1, SIPA1L1, SIRT2, SIRT6, SIRT7, SKIC2, SKIC3, SLAIN2, SLC10A3, SLC11A1, SLC12A4, SLC17A9, SLC20A1, SLC22A23, SLC22A5, SLC25A1, SLC25A11, SLC25A3, SLC25A37, SLC25A39, SLC25A45, SLC26A6, SLC27A1, SLC29A1, SLC2A11, SLC2A3, SLC2A4RG, SLC2A6, SLC33A1, SLC33A2, SLC35A5, SLC35B1, SLC35H1, SLC37A4, SLC38A7, SLC38A9, SLC39A9, SLC3A2, SLC41A3, SLC44A2, SLC47A1, SLC48A1, SLC4A11, SLC4A2, SLC52A2, SLC5A6, SLC66A1, SLC6A8, SLC6A9, SLC75A1, SLC7A6, SLC7A6OS, SLC9A5, SLC9A6, SLCO1A2, SLU7, SLX4, SMARCA1, SMARCB1, SMARCC2, SMARCD3, SMARCE1, SMC4, SMIM15, SMIM43, SMOX, SMPD4, SMTN, SMYD2, SNAP23, SNCB, SNRNP25, SNRNP48, SNRPA1, SNRPE, SNX15, SNX16, SNX17, SNX22, SNX27, SNX32, SOCS2, SORBS3, SPACA6, SPAG4, SPAG5, SPAG7, SPAG8, SPATA20, SPATA7, SPECC1L, SPEF1, SPEF2, SPEG, SPG7, SPHK1, SPIN3, SPINT2, SPMIP5, SPNS2, SPRYD3, SPSB3, SPTAN1, SRA1, SREK1, SRP14, SRRM1, SRRM2, SRSF1, SRSF4, SRSF5, SRSF7, SSB, SSBP4, SSH3, SSR4, SSRP1, SSX2IP, ST3GAL1, ST3GAL5, STAB1, STAG3, STAR, STARD3, STARD3NL, STARD5, STARD9, STAT2, STAT5B, STAT6, STEAP2, STIL, STING1, STK11, STK16, STK31, STK40, STMN1, STOML2, STRADA, STRIP1, STRN4, STUB1, STX10, STX16, STX18, STX4, STXBP2, SUGP2, SULF2, SUN1, SUN2, SUOX, SUPT6H, SUPT7L, SYMPK, SYNE1, SYNE3, SYNE4, SYTL1, SYVN1, SZT2, TAB3, TACO1, TAF15, TAF1C, TAF1D, TAF6, TAFAZZIN, TAMM41, TANC1, TAP1, TARDBP, TASOR2, TATDN1, TBC1D10A, TBC1D20, TBC1D25, TBCA, TBCE, TBK1, TBL3, TCAIM, TCEA2, TCEAL4, TCF3, TCF4, TCF7, TCIRG1, TCOF1, TDG, TDRKH, TECR, TECTA, TEDC2, TEFM, TEKT2, TEKT3, TEPSIN, TERF2, TFAP2A, TFAP4, TFPI, TFR2, TGFB1I1, TGFBI, THADA, THAP7, THEMIS2, THOC1, THOC6, THOP1, TIAL1, TIMCC, TIMELESS, TIMM10B, TIMM17B, TIMM21, TINF2, TJAP1, TJP2, TKFC, TKT, TLE2, TLN2, TM7SF2, TMC6, TMC8, TMED9, TMEM107, TMEM116, TMEM120A, TMEM138, TMEM141, TMEM147, TMEM150A, TMEM161A, TMEM168, TMEM175, TMEM185A, TMEM191B, TMEM191C, TMEM205, TMEM208, TMEM214, TMEM218, TMEM222, TMEM234, TMEM25, TMEM250, TMEM259, TMEM33, TMEM41B, TMEM52, TMEM59L, TMEM79, TMEM80, TMEM8B, TMEM91, TMEM94, TMEM98, TMSB4X, TMTC4, TMUB2, TMX2, TNFAIP2, TNFRSF10B, TNFRSF14, TNFRSF25, TNRC6A, TNS1, TNS2, TNS3, TOM1, TONSL, TOP3B, TOX4, TP53, TPCN1, TPM1, TPM2, TPM3, TPP1, TPP2, TPPP3, TPR, TRA2A, TRABD, TRAF3IP3, TRAF4, TRAPPC11, TRAPPC13, TRAPPC2L, TRAPPC4, TRAPPC6B, TRIM16, TRIM22, TRIM27, TRIM28, TRIM33, TRIM41, TRIM6, TRIM66, TRIP10, TRIP6, TRMT1, TRMT112, TRMT13, TRMT2B, TRMT6, TRMU, TRNAU1AP, TRO, TROAP, TRPM4, TRPM7, TRPT1, TRPV1, TSC1, TSC2, TSEN2, TSEN54, TSLIG2, TSLIG3C, TSNAXIP1, TSPAN1, TSPAN17, TSPAN31, TSPAN4, TSPYL2, TSTD1, TTC12, TTC14, TTC19, TTC23, TTC3, TTC31, TTC5, TTC8, TTLL3, TUBA1A, TUBA1B, TUBA4A, TUBB6, TUBGCP4, TUBGCP6, TWNK, TXNRD2, TYMP, TYROBP, U2AF1, U2AF1L4, UAP1L1, UBA5, UBA52, UBE2D3, UBE2Q1, UBE2T, UBE2V1, UBE3A, UBL5, UBQLN1, UBR1, UBXN1, UBXN11, UBXN4, UBXN6, UCHL1, UCK1, UCKL1, UFD1, UGP2, UHMK1, ULK2, ULK3, UNC119, UNC45A, UNC50, UNC93B1, UPF1, UQCRC1, UQCRQ, URM1, UROD, USE1, USF2, USP11, USP14, USP15, USP16, USP2, USP20, USP21, USP34, USP39, USP42, USP5, VAMP1, VARS1, VARS2, VASH2, VCP, VDAC2, VILL, VIM, VMA12, VPS11, VPS13B, VPS13D, VPS16, VPS26C, VPS28, VPS37A, VPS51, VPS52, WAC, WBP1, WDR11, WDR12, WDR13, WDR19, WDR24, WDR45, WDR46, WDR48, WDR55, WDR6, WDR62, WDR70, WDR73, WDR74, WDR81, WDR83, WDR90, WDR97, WDTC1, WHR1, WRAP53, WWP2, XAB2, XBP1, XPNPEP1, XPO1, XPOT, XRCC1, YBX2, YBX3, YDJC, YIF1A, YIF1B, YIPF3, YJU2B, YWHAB, ZBTB17, ZBTB21, ZBTB35, ZC3H11A, ZC3H14, ZC3H18, ZCCHC18, ZCCHC8, ZDHHC12, ZDHHC13, ZDHHC23, ZDHHC4, ZDHHC5, ZFAND1, ZFAND2B, ZFC3H1, ZFP69B, ZFPL1, ZFYVE19, ZFYVE26, ZGPAT, ZKSCAN1, ZMIZ2, ZMYM2, ZMYM3, ZMYM5, ZMYND15, ZNF10, ZNF12, ZNF160, ZNF181, ZNF213, ZNF226, ZNF232, ZNF248, ZNF266, ZNF276, ZNF3, ZNF317, ZNF333, ZNF34, ZNF383, ZNF419, ZNF438, ZNF446, ZNF517, ZNF577, ZNF593, ZNF598, ZNF649, ZNF653, ZNF655, ZNF692, ZNF7, ZNF711, ZNF76, ZNF789, ZNG1A, ZNHIT6, ZSCAN2, ZSCAN21, ZSCAN25, ZSWIM7, ZSWIM8, ZWINT, ZYX, ZZZ3
